Paper: PMC10240348
Source: Rummagene, which extracts columns of genes from supplementary tables. Genes are given as human symbols even where the study used another organism, and not in the table's order.

Column: FEB4-13-1107-s007.docx-1-Mitochondria_genes_90
Caption: Quantitative PCR was performed as previously described [23]. Table **S1**  Table S1. Primers used in this study. Table S2. Detailed gene lists for the mitochondrial PCR array and mitochondrial energy metabolism PCR array  Click here for additional data file
Genes (23): AIFM2, AIP, BAK1, BBC3, BCL2, BCL2L1, BID, BNIP3, CDKN2A, COX10, COX18, CPT1B, CPT2, DNM1L, FIS1, GRPEL1, HSP90AA1, HSPB1, HSPD1, IMMP1L, IMMP2L, LRPPRC, TIMM10B

Column: FEB4-13-1107-s007.docx-1-Mitochondria_genes_90_1
Genes (23): MFN1, MFN2, MGME1, MIPEP, MPV17, MSTO1, MTX2, NEFL, NOS2, OPA1, PARP1, PMAIP1, POLG, RHOT1, RHOT2, RRM2B, SFN, SH3GLB1, SLC25A1, SLC25A10, SLC25A12, SLC25A13, SLC25A14

Column: FEB4-13-1107-s007.docx-1-Mitochondria_genes_90_2
Genes (22): SLC25A15, SLC25A16, SLC25A17, SLC25A19, SLC25A2, SLC25A20, SLC25A21, SLC25A22, SLC25A23, SLC25A24, SLC25A25, SLC25A27, SLC25A3, SLC25A30, SLC25A31, SLC25A37, SLC25A4, SLC25A5, SOD1, SOD2, STARD3, TIMM10

Column: FEB4-13-1107-s007.docx-1-Mitochondria_genes_90_3
Genes (21): TIMM17A, TIMM17B, TIMM22, TIMM23, TIMM44, TIMM50, TIMM8A, TIMM8B, TIMM9, TOMM20, TOMM22, TOMM34, TOMM40, TOMM40L, TOMM70, TP53, TSPO, UCP1, UCP2, UCP3, UXT

Column: FEB4-13-1107-s007.docx-1-Mitochondrial_Energy_Metabolism_genes_89
Genes (23): ALDH2, ARRDC3, ASB1, ATG5, ATP5F1A, ATP5F1B, ATP5F1C, ATP5MC1, ATP5MC2, ATP5MC3, ATP5ME, ATP5MF, ATP5MG, ATP5PB, ATP5PD, ATP5PF, ATP5PO, BCS1L, COX4I1, COX5A, COX5B, COX6A1, COX6A2

Column: FEB4-13-1107-s007.docx-1-Mitochondrial_Energy_Metabolism_genes_89_1
Genes (22): COX6B1, COX6C, COX7A2, COX7A2L, COX7B, COX8A, COXFA4, CYB561D1, CYC1, DNAH8, DNAJB1, EDN1, FAS, GADD45B, HSPA1A, HSPA1B, MTOR, NDUFA1, NDUFA10, NDUFA11, NDUFA2, NDUFA3

Column: FEB4-13-1107-s007.docx-1-Mitochondrial_Energy_Metabolism_genes_89_2
Genes (23): NDUFA5, NDUFA6, NDUFA8, NDUFAB1, NDUFAF1, NDUFB10, NDUFB2, NDUFB3, NDUFB4, NDUFB5, NDUFB6, NDUFB7, NDUFB8, NDUFB9, NDUFC1, NDUFC2, NDUFS1, NDUFS2, NDUFS3, NDUFS4, NDUFS5, NDUFS6, NDUFS7

Column: FEB4-13-1107-s007.docx-1-Mitochondrial_Energy_Metabolism_genes_89_3
Genes (19): NDUFS8, NDUFV1, NDUFV2, NDUFV3, PPA1, RPTOR, SDHA, SDHB, SDHC, SDHD, SIRT1, TFAM, TNF, UQCR11, UQCRC1, UQCRC2, UQCRFS1, UQCRH, UQCRQ
